Paper: PMC9777594
Source: Rummagene, which extracts columns of genes from supplementary tables. Genes are given as human symbols even where the study used another organism, and not in the table's order.

Column: genes-13-02369.pdf-0-Gene
Genes (8): BMI1, DPPA2, GAPDH, KLF4, MSI1, NANOG, SOX2, TWIST1
